Paper: PMC9844608
Gene lists read by software from the paper's tables and supplementary files (Rummagene). Names were converted to human gene symbols, whatever the organism studied; row order is not kept.

Column: CAM4-12-525.nxml--5_Gene
Caption: with at least two out of four fusion detection tools. Among these fusion transcripts, **1**  Summary of final in‐frame driver fusion transcript discovered by filtering pipeline in mCRCGFI1FIP1L1PTPN22MAP7PSME1DOCK1NFIBSLC2A4RGLIMD1NOC4LTRPM7SPTLC1CAMK2DSUPT4H1
Genes (9): CLRN3 THBS1 COL4A1 MAP3K5 LARS2 LNX1 PRKAA1 LIME1 SPPL2A

Column: CAM4-12-525.nxml--3_Gene
Genes (9): CAMK2D DOCK1 TRPM7 FIP1L1 MAP7 PTPN22 NFIB LIMD1 SLC2A4RG
